Paper: PMC11300456
Gene lists read by software from the paper's tables and supplementary files (Rummagene). Names were converted to human gene symbols, whatever the organism studied; row order is not kept.

Column: 41467_2024_50459_MOESM8_ESM.xlsx-Figure_2c-Unnamed_1
Genes (765): AAAS, AAMP, ABCB7, ABCF2, ABLIM1, ABTB3, ACAD10, ACIN1, ACOT9, ACP1, ACTL6A, ACTR5, ACTR8, ACYP1, ADAP1, ADISSP, AGAP1, AGAP3, ALDH18A1, ALKBH3, ALKBH5, AMDHD2, AMPD2, AMZ2, ANKRD11, ANKZF1, ANXA2, ARGLU1, ARHGEF5, ARHGEF6, ARHGEF7, ARL6IP4, ARMC6, ARRDC1, ASCC1, ASCC2, ASCC3, ATP5F1A, ATP5MF, ATP5PO, AURKA, BAG3, BAZ1A, BCDIN3D, BCKDK, BCLAF1, BCOR, BICRA, BIRC2, BLM, BRD1, BRD4, BRD9, BRPF3, BUB3, C19orf53, CABIN1, CAD, CAPN15, CBFA2T2, CBL, CBLL1, CBX2, CBX3, CCAR2, CCDC137, CCDC50, CCDC85C, CCT2, CDC42BPA, CDC5L, CDK1, CDK13, CDK5, CDPF1, CEBPZ, CENPB, CENPC, CENPP, CEP112, CEP131, CEP170, CEP170B, CEP85, CFAP20, CFH, CGGBP1, CHAMP1, CHD3, CHD7, CHERP, CIT, CKAP4, CLP1, CMTR1, COPA, COPB1, COPB2, COPE, COX6A1, CPNE3, CREBBP, CRIPT, CRKL, CRTC1, CRTC2, CSNK1A1, CSNK1D, CSNK1E, CSRP1, CSRP2, CTBP1, CTBP2, CTIF, CTNND1, CTPS1, CTTN, CYC1, DAXX, DBR1, DDA1, DDB1, DDOST, DDX1, DDX17, DDX18, DDX20, DDX23, DDX3X, DDX41, DDX46, DDX47, DDX49, DDX5, DDX52, DEDD, DGKZ, DHX15, DHX30, DHX33, DHX34, DHX35, DHX38, DHX40, DHX8, DHX9, DIAPH3, DIS3, DKC1, DLG5, DLX6, DMD, DMXL2, DNAJC10, DNAJC14, DNTTIP1, DOCK7, DPP9, DRC1, DVL2, DVL3, DYNLL2, EDC3, EED, EEF1A1, EEFSEC, EEPD1, EFTUD2, EGLN1, EIF2B4, EIF4ENIF1, ELAVL1, ELOC, ELP1, EMX2, EP400, ERAL1, ERCC3, ERCC6, ERH, ETF1, EZH2, FADS1, FADS2, FAM120A, FAM120B, FARP1, FBRS, FBXO28, FGD1, FHL1, FLI1, FNDC3B, FRA10AC1, FRG1, FRY, FTSJ1, GCFC2, GEN1, GIT1, GOPC, GPATCH11, GPATCH4, GRB14, GRB2, GRN, GRWD1, GSE1, GTF2A1, GTF2A2, GTF2H1, GTF2H3, GTF2H4, GTF3C1, GTF3C2, GTF3C4, GTF3C5, GTPBP1, GTPBP8, GYS1, H4C16, HDAC3, HECA, HELZ, HEY1, HIRA, HIVEP2, HMG20A, HMMR, HNRNPDL, HNRNPF, HNRNPH1, HNRNPH3, HNRNPL, HNRNPLL, HNRNPU, HOMER1, HOMER2, HPRT1, HPSE, HSP90AB1, HSPA1L, HSPA4L, HSPA5, HSPA6, HSPA8, HSPA9, HSPG2, IARS2, IDH2, IDH3B, IGF2BP2, ILF2, ILF3, IMP3, IMP4, INCENP, INO80, INO80C, INO80E, INPP4A, INTS10, INTS11, INTS15, INTS6, IPPK, IQCB1, JADE1, JADE3, JPH1, KAT7, KAT8, KDM1A, KDM2B, KIF1C, KIF7, KPNA2, KPNA3, KPNA4, KRT33B, LANCL1, LANCL2, LARS2, LASP1, LEF1, LENG8, LGMN, LIG3, LLGL1, LLGL2, LMAN2L, LMNA, LMNB1, LNX2, LRPAP1, LSG1, LSM1, LSM2, LSM3, LSM4, LSM5, LTBP3, LUC7L3, LUZP1, MAGT1, MALSU1, MALT1, MAP3K20, MAP3K7, MAP4K3, MAPK1, MAPKAP1, MARF1, MARK1, MARK2, MAST1, MATR3, MAX, MCAT, MCM3, MCM5, MCM7, MEAF6, MECOM, MECP2, MED1, MED10, MED14, MED17, MEIS1, METTL15, METTL8, MFN2, MIEF1, MIF4GD, MITD1, MKI67, MKRN2, MLH1, MLLT6, MNT, MORC3, MPHOSPH10, MPLKIP, MRE11, MRM2, MRPL12, MRPL14, MRPL38, MRPS10, MRPS23, MRPS27, MSH2, MSH6, MSL1, MSL3, MTHFD1, MTHFD1L, MTHFD2, MTM1, MTMR1, MTRR, MYBBP1A, MYCBP, MYCN, MYLK, NAA40, NAT10, NCLN, NCOA5, NCOR2, NDUFS5, NEO1, NFATC1, NFIB, NFIC, NFRKB, NHERF2, NIPBL, NIPSNAP1, NIPSNAP2, NKRF, NME4, NOB1, NOC4L, NOL6, NOP14, NRBP1, NSD3, NSUN2, NTHL1, NTPCR, NUDCD1, NUMA1, NXF1, NXT1, NXT2, OCIAD2, OGDH, OGT, ORC4, ORC5, OSBPL11, OTUD4, PAK4, PALLD, PARD3, PARD6B, PARD6G, PARP1, PATL1, PAXBP1, PBX2, PC, PCBD2, PCF11, PCGF5, PCID2, PCNA, PCNT, PDCD7, PDLIM7, PDS5B, PDZD11, PECR, PES1, PFN2, PGM3, PHF14, PHF5A, PHF6, PHLDB2, PI15, PIAS1, PIK3C2A, PIP4K2C, PITHD1, PLEKHA5, PLRG1, PNKP, PNO1, POGZ, POLDIP2, POLDIP3, POLR1D, POLR2A, POLR2B, POLR2C, POLR2I, PPAN, PPFIA1, PPIG, PPIH, PPIL1, PPP1CB, PPP1R13B, PPP2R1A, PPP2R2A, PQBP1, PRDX1, PRKAA1, PRKAB1, PRKAB2, PRKAG1, PRKCI, PRKCZ, PRP4K, PRPF19, PRPF3, PRPF31, PRPF4, PRPF40A, PRPF6, PRPF8, PRRC2B, PSMA4, PSMB2, PTPN13, PUF60, PUM1, PYCR3, QTRT2, RAB11FIP2, RAB11FIP5, RAE1, RANBP10, RANBP2, RAPGEF6, RAVER1, RAVER2, RBBP4, RBBP5, RBBP6, RBBP7, RBM10, RBM14, RBM15, RBM19, RBM25, RBM26, RBM39, RBM41, RBM42, RBM5, RBM6, RBMX, RBPJ, RCC2, RCOR1, RCOR3, REV1, RFC1, RFC3, RFC4, RFC5, RGPD3, RICTOR, RIPK2, RNF207, RNH1, RNMT, RNPC3, RNPS1, RPL22, RPL30, RPL38, RPLP0, RPLP1, RPLP2, RPS10, RPS12, RPS14, RPS19, RPS3, RPS3A, RPS6KA5, RPS7, RPUSD3, RREB1, RRP12, RRP15, RRP1B, RRP8, RSBN1, RSBN1L, RSRC1, RTCB, RTRAF, RUVBL1, RUVBL2, RXRA, RXRB, SACK1D, SAFB, SALL2, SAMHD1, SAP130, SAP30L, SATB2, SBF1, SCAF8, SCML2, SDCBP, SEC16A, SEH1L, SERBP1, SERPINH1, SETD1A, SF3A1, SF3A2, SF3A3, SF3B1, SF3B2, SF3B3, SF3B4, SF3B5, SF3B6, SFSWAP, SHKBP1, SIN3A, SLC12A2, SLC25A3, SLC25A4, SLC25A5, SLC30A7, SLC39A10, SLC44A4, SLC4A1AP, SLIRP, SLIT2, SLTM, SMAD1, SMAD3, SMAD4, SMAD5, SMARCA5, SMG6, SMU1, SNRNP200, SNRNP27, SNRNP40, SNRNP70, SNRPA, SNRPA1, SNRPB2, SNRPD1, SNRPD2, SNRPD3, SNRPE, SNRPF, SNTB1, SNTB2, SNU13, SNW1, SNX8, SP1, SP4, SPATS2, SPATS2L, SPEN, SPIN1, SPOUT1, SPTY2D1, SREK1, SRGAP1, SRPK1, SRPK2, SRRM1, SRRT, SRSF1, SRSF10, SRSF11, SRSF2, SRSF3, SRSF6, SRSF7, SRSF9, SSRP1, STARD13, STIM1, STIM2, SUB1, SUCLG1, SUGP1, SUZ12, TAB2, TACO1, TANC1, TAOK1, TARS2, TBC1D9, TBL1XR1, TBPL1, TCEANC2, TCF7, TEAD1, TEDC1, TERF1, TEX10, TFAP2A, TFCP2, TFIP11, THOC2, THRAP3, TJAP1, TJP1, TJP2, TK2, TLE1, TLE3, TLE4, TLE5, TMA16, TMLHE, TNIP1, TOP1, TOP3B, TP53, TPX2, TRAF2, TRIM3, TRIM33, TRIO, TRIP12, TRIP13, TRMT1L, TRMT2A, TRMT2B, TRMU, TRRAP, TSC1, TSLIG3A, TSR1, TSR3, TTF2, TUBB2A, TUBB4A, TUBB4B, TUBB6, TUFM, U2AF1, U2AF2, UBAP2, UBN1, UBP1, UCHL5, UNK, UQCRC2, USB1, USP22, USP36, USP39, USP7, USP9X, UTP14A, UTP25, UTP4, UTRN, VANGL1, VANGL2, VAPA, VIRMA, VPS18, VPS72, WAC, WARS2, WDR20, WDR48, WDR6, WDR77, WRNIP1, WTAP, WWC2, XPC, XRCC1, XRCC5, XRCC6, XRN1, XRN2, YIF1A, YLPM1, ZBTB40, ZBTB7B, ZC2HC1A, ZC3H13, ZC3H14, ZC3H4, ZC3H8, ZEB1, ZEB2, ZFC3H1, ZFP36L2, ZFP91, ZGPAT, ZNF143, ZNF280B, ZNF318, ZNF346, ZNF48, ZNF512B, ZNF703, ZNF787, ZNF829, ZNFX1, ZYG11A
